Paper: PMC9395702
Gene lists read by software from the paper's tables and supplementary files (Rummagene). Names were converted to human gene symbols, whatever the organism studied; row order is not kept.

Column: fvets-09-956040.nxml--Unnamed_1
Caption: The qRT-PCR reactions were carried out in triplicates. All the primers are shown in **Table 1**  Sequences of the primers used for the qRT-PCR assayGAPDHOASLIFI6MMP1HSPB9RSAD2MX1EMP1GPNMB
Genes (9): EMP1, GAPDH, GPNMB, HSPB9, IFI6, MMP1, MX1, OASL, RSAD2

Column: Table_4.XLSX-Sheet1-Supplementary_Table_4_The_log2_FC_of_eight_genes
Caption: An agreement between the results obtained by RNA-seq and qRT-PCR was found (Figure 7; **Supplementary Table 4**)  Click here for additional data file
Genes (7): EMP1, GPNMB, HSPB9, IFI6, MMP1, OASL, RSAD2

Column: Table_2.XLSX-Sheet1-Supplementary_Table_2_Differentially_expressed_mRNAs
Caption: were upregulated, and 114 DEGs were downregulated. Details of the DEGs are provided in **Supplementary Table 2**  Click here for additional data file
Genes (146): ADAM20, ANAPC13, ANKRD1, ANXA6, ARF3, ARHGDIG, ARR3, ART4, ASB10, ATP5IF1, B3GAT3, B9D2, BARX1, BHMT2, BTBD18, C12orf57, CABP4, CALB1, CCDC198, CCL4, CCS, CD2BP2, CDC26, CDIPT, CIMIP1, CLNK, CLU, CMPK2, COL7A1, COL9A2, COX14, CRIP1, CSTA, CYGB, DCAF11, DDX60, DIRAS2, DNAH5, DPEP2, DRC2, ECEL1, ELOF1, EMP1, EPSTI1, ESR2, FAM227B, FBL, FOS, FRMD8, G0S2, GCK, GEMIN7, GPATCH4, GPNMB, GPR139, GPR17, HIC1, HPX, HSD3B1, HSPB9, HYDIN, IFI6, IFIT5, IL12B, IL6, ITGB3, KIAA0513, KRT10, LAMB3, LGALS3, LIM2, MAP3K12, MCIDAS, MCMDC2, MECP2, MGP, MMP1, MRPL49, MRPL9, MX1, MYH15, MYL6, NDUFA1, NDUFAF8, NDUFB11, NDUFS5, NECAB2, NEDD8, NES, NME4, NPM2, NR2E1, OASL, OST4, P2RY1, P3H2, PIN4, PITX1, PLAAT1, PLEK2, PLEKHG7, PLP2, PMVK, PNMT, PPFIA2, PPP2CA, PSENEN, PTPN5, PTPN7, PTPRN, PYM1, RAB15, RASA4B, RBBP8NL, RBM8A, RGCC, RGS11, RNF144A, RPL36A, RPS29, RSAD2, S100A6, SAMD9L, SELE, SERF2, SLC13A1, SLC6A19, SLCO4C1, SPNS2, SRXN1, STOX1, SVOPL, SYCP2, SYT2, TAMALIN, TIMM13, TMA7, TMEM147, TMEM278, TMSB15B, UFC1, VASP, VSIG10L, VWA1, ZNF385A, ZNFX1
